Paper: PMC7390454 (part 1 of 2)
Source: Rummagene, which extracts columns of genes from supplementary tables. Genes are given as human symbols even where the study used another organism, and not in the table's order.

Column: pgen.1008903.s022.xlsx-S11_Table-Cosmic_germline
Caption: **S11 Table**  List of 95 COSMIC Germline genes that are also within our network.(XLSX)  Click here for additional data file
Genes (95): TERT, CDKN2A, TSHR, NF2, APC, PRKAR1A, MLH1, MSH2, EXT2, BRCA1, CDC73, KIT, SDHC, ERCC3, TP63, SMARCE1, GPC3, CXCR4, CYLD, FANCF, ERCC5, BARD1, FAT1, HNF1A, PTEN, STK11, BUB1B, SDHB, RB1, BRCA2, FANCC, PALB2, VHL, AXIN2, PDGFRA, HRAS, ERBB4, SBDS, TGFBR2, KDR, BAP1, SMAD4, SPOP, POLE, MSH6, TSC1, MAX, STAT3, CDH1, BMPR1A, MEN1, XPC, PTPN13, FANCE, SDHD, FLCN, LMO1, POLD1, MPL, BLM, WT1, FANCA, FANCG, FH, TP53, CHEK2, EGFR, SDHA, MUTYH, ERCC2, SDHAF2, ALK, WRN, AR, POLQ, PTCH1, TSC2, EXT1, PMS2, XPA, ATM, ATR, NF1, DICER1, BRIP1, WAS, CDK4, NBN, ERCC4, SUFU, FANCD2, DDB2, SMARCB1, RET, CDKN1B

Column: pgen.1008903.s028.xlsx-S17_Table-Candidate_Core_Gene
Caption: (**S17 Table**)  Candidate core genes predicted across different types of networks.Candidate core genes predicted using the 403 Cancer parent term GWAS hits across networks built from different interaction types (Reaction, Catalysis, Activation, Inhibition, Ptmod (post-translational modification), expression and coexpression).(XLSX)  Click here for additional data file
Genes (388): TLR10, NT5E, LGALS9, CD8B, IRF8, HRAS, ARID1A, FOXM1, MMP14, PALB2, STAT2, DKK1, MX1, PLCG1, TRIM17, CTNNB1, ETV5, BLK, IFNG, FANCA, DNA2, DMC1, RMI2, CD80, CBX2, PRMT5, FLT3, STAT3, RAD1, ATM, CD5, MRE11, PIK3CG, KITLG, MEF2C, TRIM5, POU4F1, SMARCA4, TET1, MDC1, NOS3, FBXW7, SUMO2, B2M, CCN2, GATA6, POU5F1, CD27, IL6, H2BC11, TRIM25, TRIM68, IL2RB, MX2, IFITM1, MSC, PAX5, TLE1, SOX4, HLA-DPA1, E2F7, FOXL2, IFIT1, IRF5, CD74, HIF1A, IKZF3, UIMC1, CASP10, CD86, PRDM1, IRF3, LLGL2, GBP4, IFIH1, SMC2, CD38, CYP1A1, CD274, SLAMF1, CDK4, LTB, ABRAXAS1, VIM, SHH, ADAR, SNAI1, PTK6, NFKBIZ, ZSCAN10, FASLG, NSD2, ESR1, ISG20, UBA7, SMARCB1, GATA3, CYP1A2, HPGDS, CCND1, PPM1D, RNASEL, CHUK, FOXA1, RMI1, CD2, BCL2A1, FGF13, LRRK2, KRAS, TP53, FZD6, TP53BP1, SP100, HLA-DOA, ZBTB17, BCL6, IFIT2, PTEN, NDRG1, ERVW-1, CD69, WT1, TBX2, FOXO3, PLEK, CD247, IKZF1, HLA-A, PTPN22, XRCC3, RSPO4, PTPN6, TFDP1, SMAD3, KIF14, TRADD, NANOG, CTSS, DNTT, IRF2, CEP55, CCR7, BTG2, HLA-DPB1, RELB, CD79B, GTSE1, ARNT, VEGFA, HEY1, CREBBP, DNMT3B, IFIT3, POU4F2, SOX17, NR0B1, IER3, ISG15, PDCD1, IGF2BP3, TLR2, IL2RG, IRF1, DYRK2, RCHY1, FOXO4, PGR, HLA-DRB1, CD3E, SELL, ICAM1, KLF4, SEC23A, ERCC6L, PTPN13, TNFSF10, MSX2, SAMHD1, RNF168, POU2F2, CD40, TAPBP, BABAM1, CASP8, SERPINE1, TGFB1, OAS3, CIITA, SPIDR, MUC5AC, TNFRSF1B, LCP2, TLR4, CDKN1B, GFI1, HLA-DQA2, TRIM48, PSMB8, PML, FANCD2, HMMR, CAT, CDH1, RUNX2, CDT1, EME1, ITGAM, H3-4, HLA-F, CDC25A, HGF, CHEK2, OASL, AR, MDM4, SKP2, RB1, RAD17, PIK3AP1, RIGI, STAT6, CAV1, MITF, BCL2L11, TOP3A, H2BC15, HLA-E, GINS1, KRT17, H2BC26, RSAD2, LRP5, RTEL1, BCL2, CCNF, ITPR3, PMAIP1, XRCC2, IGF2BP1, PTPA, HLA-DQA1, IL2RA, BABAM2, MYC, ARHGDIB, RAD50, GEN1, FAS, TP53BP2, PSMB9, NOD2, IRF6, CHAF1B, SLC2A1, TLR1, IFI16, OAS2, MYB, LIN28B, KAT2B, ITGA4, CXCR3, CDKN1A, TAP1, HLA-DRB5, IP6K2, SMARCD1, JUN, ERBB3, GRAP2, NUCLEOLIN, NLRC5, HDAC1, NR3C1, RAD51B, BTLA, BARD1, FOS, IRF7, EGR1, CDKN2A, CDC25C, MCL1, RGS1, CSF2, FCGR1A, PIAS4, FGF2, TRIM31, BAK1, ANGPT2, OAS1, H2AX, HLA-DRA, CLDN1, SEC13, EDEM1, CFLAR, HLA-G, FOXO1, CD6, NCAM1, RBBP8, ETV4, HLA-DMA, BBC3, BRCA1, RBPJ, VHL, E2F1, VCAM1, RAD51AP1, PDGFC, SMARCD3, BID, BCL2L1, TNF, IRF4, NR5A1, TRIM10, HOXC6, SMAD4, KLF5, HLA-DMB, BTC, FADD, TBX21, AKT1, LTA, BCL2L2, BRCA2, SALL1, E2F2, HLA-DOB, WRN, MDM2, BLNK, H2BC1, GDE1, CD79A, PTGS2, TRIM34, RPL11, KAT5, CD44, H2BC12, RNF8, H2BC21, BLM, IL1B, ELAVL1, XAF1, MYCN, RAD51C, TRAF1, MAPK8, CXCL10, HLA-B, H2BC5, TLE5, CD3D, TNFRSF10A, MOV10, H2BC3, RAC2, TERT, RAD51, IRF9, NOTCH1, H2BC17, NBN, HUS1, TRIM21, PCNA, PARP1, HOXC8, HLA-C, PIK3CA, PBX1, H2BC9, BST2, H2BC14, BIRC5, ZAP70, CD19, BRCC3, MKI67

Column: pgen.1008903.s017.xlsx-S6_Table-Candidate_Core_Gene
Caption: **S6 Table**  List of candidate core genes in Parent Terms.This table contains the Parent Term, candidate core gene, the GWAS hits that detect each candidate core gene, the raw p-value, adjusted p-value, and whether the candidate core gene is PPI only or PPI-GWAS.(XLSX)  Click here for additional data file
Genes (598): BCL3, IKBKB, H2BC1, TNFRSF18, MAPK1, NCR1, IL3RA, PKD1, BMP7, ZBTB17, FOXO1, NR0B1, IRF7, DBNL, KCNQ1, RAP1A, VLDLR, MET, IRF3, FN1, YWHAB, CCL13, CXCR4, NLRC5, FOXP3, BID, DNM3, PIK3R3, FGB, H2BC26, SEC24B, STAT1, TNFSF14, H3-4, ATF2, H2BC12, EGFR, CXCL8, ITGA9, CNGA4, WASL, IL2, IL23R, SOS1, ITGB4, MAPK7, SDC3, WRN, GHR, RSPO4, KCNQ4, WNT9B, CNTFR, CLEC6A, CSF2RB, IL4R, MYD88, POU4F2, BAK1, IL18, VDAC1, GP5, RAD50, TP53BP1, LYN, TICAM2, RAD51, SOCS1, TYK2, CD4, CRY2, CYP1A2, APOB, ITGB6, EXOC6, GPC5, ADRA1B, IL12B, CCL17, SERPINF2, JAK2, NLK, REL, INPP5D, IFNA2, RAD51AP1, CLCF1, ARNT, GAB2, HPGDS, CFLAR, BCL2L1, EXOC2, CCL24, MAP2K2, H2AX, FGG, TLE1, IFNAR1, IL12A, BCL2L2, GRIN2B, CCL11, DLG3, CCL1, IL12RB2, HLA-B, ITGA2B, FASLG, H2BC21, ANXA5, PORCN, TRAF2, CALR, RAD1, CTF1, BARD1, GPC1, CRLF1, PI3, HLA-DPA1, SRC, WNT9A, CFHR3, CXCL14, TANK, F11, SH2B1, ARRB2, EPS15, PIAS4, EPO, MCL1, PIK3CG, PRKCZ, HIF1A, MEF2C, RAD51B, ARRB1, EXOC1, MYCN, CHRNB4, CCL7, ZAP70, ARAF, STAT3, EDN1, ESR1, SDC1, IL6R, CNTF, BLM, BHMT2, APOA1, DLG4, VCL, RORB, GRB2, AP1S3, PTEN, IL2RB, NSD2, YES1, ALG10, RB1, CSH1, IL2RA, INPPL1, H2BC17, CHUK, MSC, RUNX2, CCL26, NCOR2, CD3E, SH2D3A, GH2, BRCA1, STAT4, CRLF2, BABAM1, FCGR3A, SEC24C, SCN5A, PLCG2, RNF8, PIK3CB, CD19, LIF, NRAS, PSPN, SH3BP2, GATA3, JAK3, H2BC11, NRTN, CX3CL1, HDAC1, BCL2L10, IL5, PRLR, APOC3, SMAD3, PDGFRA, HLA-DQA2, PTPN11, ABCA7, THBD, DCN, TNFRSF6B, ABCA2, RAD17, TRIM25, PRMT5, PIK3R4, TNFRSF14, CASP10, NBN, CALCOCO1, ADRB2, HMGB1, CR1, GNAS, IRF2, KCNA5, HLA-DRA, BIRC3, CXXC1, NFATC1, SEC24D, IL13RA2, EXOC8, RAP1B, CDH1, ITGA5, JUNB, PDIA3, H2BC14, PLTP, STAT5B, IL10RB, EBI3, IL11RA, CD74, GP9, PIK3C3, HSPG2, ITGB7, IL3, KAT5, CASP8, GP1BB, CDKN2A, SPI1, CTNNB1, BCAR1, CD14, SERPIND1, CYP1A1, GPC6, GATA1, CRK, NFKBIB, ATP2A3, ARL13B, ACTA1, SOCS3, LNPEP, PPARG, PLCG1, CCL2, KCNE5, BAX, CHRNA2, CCL23, NR3C1, APOA2, INSR, ATF4, RNF135, AP2S1, STAT6, RAC1, PHLPP1, CYP7A1, HLA-C, CREB1, CSF3R, VWF, XRCC2, ATF1, ITGAM, GRAP2, SUMO2, APBB1IP, KLRG1, YWHAZ, HGF, LRP8, ARTN, IL13RA1, NOD2, KCND3, AKT1, CTLA4, LUM, TRAF3, PALB2, FBXW11, HNF4A, SERPINE2, CLTC, CCL8, ETS1, ITGA6, RIPK2, SH3GL2, ITGB5, CD40LG, CRTC3, KCNH2, EXOC7, CCL14, AP1S2, RELB, SMAD4, IL6ST, PTK2B, SAR1B, CXCL1, FPR1, OSM, LPL, CD3D, MAP2K1, H2BC5, CTH, BRCA2, DNM2, NR5A1, BCL2L11, MDC1, IL6, RUNX1, RIPK1, CCND1, CD40, BCL2, CLTA, MAPK14, LY96, KRAS, IRF4, TLR3, PTK2, TRIM24, H2BC9, IFNGR2, PDPK1, CD3G, IL21R, IL7R, IL20RB, TFDP1, GPC4, RMI2, WWP2, SEC23A, IL11, TOP3A, ATF3, C4B, CARM1, IL10RA, GP1BA, TBK1, MEF2A, IL20RA, FOSL1, CCL3, SMARCA4, CBFB, DNA2, SYK, UIMC1, ABRAXAS1, IL27RA, IL27, SMAD2, CRKL, MAPK13, KCNE4, MPL, ALG10B, ABCG5, GJA5, IL2RG, EP300, B2M, LLGL2, CABIN1, JUN, CFH, MARK3, CXCL12, PF4V1, TNFRSF1B, PRKCQ, TAB2, CDKN2B, ITGAL, LMO4, KSR1, RBBP8, C4A, PMAIP1, CALM2, CCL5, SPHK2, TAB1, CHRNB1, ARID1A, CNGA2, PTK6, KCNE3, KAT2B, AR, TNIP2, PLAU, VAV1, IFNGR1, BECN1, CRTC1, STN1, EXOC4, HLA-DRB5, RNF168, CSF2RA, ITGAX, MRE11, HRAS, CLEC4E, PXN, LCP2, AP2A1, RHO, CFD, TLN1, AP1B1, IL5RA, SEC24A, GFRA4, SOX4, STAT2, KLF4, NFKB2, PROC, F9, IGF1, CRTC2, XDH, CCL4, CHRNA1, FCGR1A, H2BC15, SOX17, CBL, EXOC5, F10, TRAF6, ITGB2, LIFR, PDGFRB, PIK3CD, RUNX3, MOV10, RELA, ITPKC, CEBPG, BIRC2, PRKACG, ERBB2, F2, PIK3R1, BABAM2, MAP3K1, CCL22, H2BC3, PTGS2, HCK, PIK3CA, HUS1, HLA-DPB1, PTGER1, CEBPD, HLA-DRB1, ATM, SEC13, HACE1, TGFB1, BHMT, ITGAD, CDK4, FGF13, XRCC3, CREBBP, BCL2A1, BMF, DNM1, EPOR, LEPROT, CXCL5, CSF2, XBP1, IRS2, NOD1, SMARCB1, POU4F1, GATA6, DOCK2, FOXA1, OSMR, IRF1, CRY1, BRAF, ATP2A1, BBC3, TLR4, AP1G1, NFKBIE, CSK, HLA-G, SDC2, GH1, JUND, IRF6, GFRA3, PTPN22, HLA-A, MAVS, TP53, CAPG, SMARCD1, SRA1, SHC1, RAF1, SRGN, IFNG, TNFRSF1A, MYOD1, LCK, IGF1R, SEC31A, PTPN6, ZFYVE9, IRS1, PDGFB, KDR, IL12RB1, ITGAV, HLA-F, AP1M2, IL4, APOBR, SMARCD3, PGR, JAK1, KIT, TNF, CCR5, APOA4, STAT5A, MTOR, MAPK3, CCL18, FOS, CREM, ANXA2, APOE, MUC1, GPC2, GPC3, MAPK11, TNFSF10, IL23A, PRL, PKD2, FYN, NLRP1, FADD, GATA4, TBX21, RAD51C, FGA, GATA5, LEP, PTPN1, ITGB3

Column: pgen.1008903.s027.xlsx-S16_Table-Cosmic_somatic
Caption: **S16 Table**  List of 472 COSMIC Somatic genes that are also within our network.(XLSX)  Click here for additional data file
Genes (472): PTPRC, STRN, CEBPA, PDE4DIP, KMT2A, EP300, BAP1, EML4, CACNA1D, CD74, CBFA2T3, LATS1, BCL9, MYH9, FOXO4, CDKN2C, ARNT, PICALM, MAP2K1, SUFU, MDM4, TFG, GPHN, TCF12, ETV5, U2AF1, DDX10, SMARCD1, MAF, MITF, CBFB, RPL10, TRIM24, H4C9, TPM3, TNFRSF17, GATA2, FGFR2, DDX5, MLF1, NUP98, DDX6, GNAS, CDK12, TSHR, RAP1GDS1, ETV1, CBLB, NONO, TSC2, BCORL1, MPL, PBX1, STAT6, MLLT1, PRDM1, RAF1, SFPQ, RSPO3, SET, IL21R, IL6ST, RAC1, ARID2, BRD4, MYB, TP63, SMAD3, NKX2-1, ERC1, FES, PAX8, EZR, NFKB2, SPOP, MAPK1, MALT1, RUNX1T1, NSD1, SMAD4, DROSHA, SF3B1, TAL2, BCL10, TPM4, TOP1, COL2A1, PAX3, TMPRSS2, NCOR1, TCL1A, GOLGA5, ESR1, RET, KLF4, TGFBR2, EZH2, TET1, HEY1, HRAS, DCTN1, CDX2, CD274, TRRAP, AFDN, MYC, DDIT3, BAX, CALR, ABL2, SRSF2, ERBB4, PRKAR1A, MSN, DNAJB1, GNA11, HSP90AB1, CRTC3, ERBB3, XPO1, BCL3, PSIP1, GATA1, BRAF, CREB3L1, CREB1, TRIM33, SMO, POLD1, FHIT, CUX1, ZBTB16, NUP214, BCL11A, FLT3, NSD2, NUMA1, NTRK3, PIK3R1, FOXL2, CD79A, KTN1, KIT, TSC1, AXIN1, SDHA, IDH2, RBM10, CTCF, SMARCA4, CDKN2A, STAG2, ATM, NRG1, FGFR4, BIRC3, ARID1A, PPP6C, TCEA1, TCF7L2, FGFR3, SH3GL1, EPS15, SSX1, EBF1, MAP3K1, ABL1, GATA3, CNBP, PTEN, TNFAIP3, HSP90AA1, DAXX, NFKBIE, NF1, ITK, TERT, RUNX1, FIP1L1, PIM1, SMAD2, LYL1, MLLT6, MSH2, CIC, MRTFA, IKZF1, PCM1, DNM2, MECOM, HMGA1, HLA-A, RAD21, PRKACA, RABEP1, MUC1, PER1, CDH11, SYK, FLT4, HOXA9, CREB3L2, PAX5, NR4A3, RPL22, CNTRL, TRAF7, NFATC2, OLIG2, CARS1, RANBP2, LATS2, RSPO2, AFF1, LEF1, IRF4, LMO2, SND1, NOTCH2, MED12, GNAQ, TAF15, ATIC, STAT3, NOTCH1, EGFR, PPM1D, YWHAE, LASP1, EPAS1, CRLF2, MLLT10, TPR, PTPRB, CBLC, CDKN1B, IL2, PAFAH1B2, NIN, SOCS1, BTK, DNMT3A, FBXW7, FOXO1, MAX, MLH1, KDM5A, BRCA2, AMER1, AKT2, ATR, FBXO11, DICER1, KLK2, RHOA, ERBB2, RBM15, PREX2, CCND1, KIF5B, ALK, CXCR4, HNRNPA2B1, FUBP1, KDM6A, BRD3, AR, BCOR, LMO1, APC, FOXO3, LRIG3, ELK4, NCOR2, SPEN, TBL1XR1, GOPC, MSH6, PPARG, ASXL1, PBRM1, TCF3, CCDC6, ZNF521, PDGFRB, JUN, CDK6, MYD88, RNF43, NRAS, ATRX, RNF213, TAL1, CRTC1, PTPN13, H3-3B, CANT1, LMNA, CTNNB1, TRIP11, BCL2, LIFR, GRIN2A, IKBKB, CHD4, POLQ, VHL, ACKR3, CSF3R, ABI1, ETV6, UBR5, MLLT3, HIF1A, TP53, FOXA1, MAP2K4, ELL, RMI2, CDC73, KDM5C, SH2B3, KRAS, TLX1, ARID1B, NT5C2, CLTC, FAT1, EIF3E, FGFR1, IRS4, KCNJ5, RPN1, ACVR2A, SMARCB1, SRSF3, PIK3CA, ACVR1, KNL1, KMT2D, MYOD1, SETD2, CCND3, USP8, CEP43, PDGFRA, NTRK1, KDR, SS18L1, SSX2, ZRSR2, FAS, MYCN, LPP, CASP8, STK11, REL, POU5F1, CNOT3, NCOA2, PRDM16, WT1, CYLD, RB1, BCR, QKI, B2M, NAB2, CCNE1, EIF4A2, RARA, COL1A1, MYH11, NPM1, DDX3X, TNFRSF14, JAK3, MET, SDC4, CREBBP, PRCC, ASPSCR1, CHCHD7, JAK2, PIK3CB, STAT5B, H3C2, LRP1B, SFRP4, JAK1, MAML2, PLCG1, EWSR1, MEN1, PDCD1LG2, ATF1, CIITA, AKT1, PTPN11, BTG1, TFE3, SUZ12, KMT2C, MSI2, POT1, STIL, SRC, MAP2K2, BCL6, HNF1A, ETV4, CCND2, PPP2R1A, PDGFB, ATP1A1, HMGA2, AXIN2, FCGR2B, MAFB, RHOH, POLE, NSD3, NFE2L2, SALL4, HIP1, AFF4, HLF, H3-3A, PTK6, BCL11B, WIF1, KEAP1, DEK, PTPRT, CDH1, ARHGEF12, KLF6, HOOK3, IDH1, NDRG1, FSTL3, BCL9L, CBL, BRCA1, SOX2, CARD11, MTCP1, CD79B, RAD51B, PML, MTOR, SS18, NF2, FUS, LCK, ZNF331, WWTR1, KAT6B, HERPUD1, ZMYM2, RPL5, SIX1, KAT6A, MYO5A, CLIP1, CLTCL1, PTCH1, NCOA1, MDM2, BARD1, IL7R, FAT4

Column: pgen.1008903.s014.xlsx-S3_Table-Candidate_Core_Gene
Caption: Fig 2C, **S3 Table**  List of candidate core genes in the 343 GWAS studies.This table contains the study accession, the disease trait, the candidate core gene, the GWAS hits that detected the candidate core gene, the raw p-value, adjusted p-value, Ancestry and whether the study had excess PPI edges between GWAS hits, and whether the candidate core genes is PPI only or PPI-GWAS.(XLSX)  Click here for additional data file
Genes (1864): KAT2B, TMBIM6, VLDLR, ATP1A3, MDM2, XPO1, KNL1, FOLR1, HAUS6, SFI1, SERPINC1, SOCS5, GOLGB1, GRM3, RARRES2, BPTF, SOX2, APOBR, IL13RA2, CCL21, GNG11, H2BC3, PBX4, IL20RA, ITGAX, DUSP7, ACVR1B, SNAP29, IL2RG, GJA1, PRKDC, CXCL8, IL9R, SOCS3, AXIN1, PSMD10, PRL, MED22, PHF12, MSH4, USP21, GATA5, CCL13, C3, ERBB2, NUP85, SFRP1, RHOH, TCTN3, MYL11, PNPT1, GOSR2, IL7, DNAJC6, PTK2B, AMPH, H4C4, RGMB, BRCA2, PDS5B, ATP23, CENPI, PBX3, EXO1, GHR, UBE2H, STRAP, ACACA, SIRT6, DCTN6, NUCLEOLIN, TPM2, PTGS2, PPP2R5E, PIK3CA, CDC34, NCOR1, CD36, CARMIL1, HBB, CUL2, F2R, IGF1, DLG4, SCN4A, TMED7, PFDN2, PDGFD, BUB1, PRKD1, LYN, NFATC2, MYB, FZR1, PIK3C2A, COPZ2, PTPN6, TTBK2, WLS, CTLA4, AP2A2, AAK1, THPO, FOXO3, FCHO2, CYLD, GPC4, RAC1, SEC24A, USP17L10, GOSR1, ATRIP, SPSB2, COL6A1, SWSAP1, CXCL9, ABCF2, TFAP2C, SIRT1, GAPVD1, ACTR3, CHRNB4, ITPKC, SDC4, MYL5, CLEC6A, SYT11, JAK2, CSNK1D, EPRS1, EHMT1, MED10, E2F6, ARFGAP1, DPY30, RPS6KA2, GNG13, MAPRE2, FRS3, STON2, RAD51D, G6PC3, H4C14, INHBA, XIAP, ACTR3C, CLTCL1, MYH3, ING2, SMARCE1, GNB5, BCL2L11, TNFSF13, EXOSC7, COL4A2, RFC2, NECAP1, SH3KBP1, RIPK1, EXOC2, UNC5B, UBE2D2, DDX39A, H2BC17, YES1, ARPC1A, HBEGF, IL1R2, FBXL12, L1CAM, CFTR, S100B, KCNE4, SYNJ2, MAPK3, GNAZ, PAK2, PAFAH1B1, MAPK12, CUL9, PIK3C3, VAMP7, DNM1, MET, FOXP3, ADCY7, XRCC4, SCN11A, BMPR1B, GNG12, JAG2, KCNQ5, GNAI1, MED25, CSF3R, LRP2, MED11, RHOG, RHOV, CENPA, ARF1, MED4, BMPR2, NPHP4, CBX5, BLM, PTK6, SKP2, MFAP5, SMAD3, C4A, BUB3, TUBB, MED12, ACTR1A, HP, RAD51C, ABCB6, NANOG, TERT, SYT2, CSF2RB, CXXC1, EXOSC10, BIRC2, CXCL11, MAX, AHI1, KARS1, ACTR2, CCL16, NECAP2, EZH2, COG1, FCER1A, FBXW7, BLNK, F8, GNAI3, POLR2C, MED14, SAP30, PSMD5, POLE2, KCNJ14, RAB1B, CRY2, STON1, CCL2, LTBR, PAK5, KCNJ12, ANK3, PAXIP1, TANK, PAK1, UNC5C, GNG3, AGT, GAD2, ITSN1, GPC1, CARD9, POU5F1, HBZ, NFE2L2, RUNX1, IL12B, PRLR, ARRB2, MAP3K7, STAM2, MED24, ZFYVE9, DHX15, DYNC1I1, SCN3B, NR3C1, TACR1, TP53, NFKBIE, SNAP23, BCL2L1, ADPGK, TMED3, MEF2C, H4C9, ABL1, SYNJ1, PNLIPRP3, IL21R, PCNT, FBXO30, ATG14, UBE2J2, KDELR2, YARS1, POLD2, ATG12, EXOSC9, RHO, TAF6L, AMN, ATF3, PORCN, MED27, PAGR1, RNF135, TF, GATA4, CENPU, KIF4A, KNTC1, UBC, SIN3A, CCNB1, GNAI2, WIPF1, FGR, CCNT1, CENPK, GAPDH, BHMT, ELANE, IL3RA, IL2RB, IL11RA, FRS2, RIPK2, COG5, KCND2, RHOQ, H2BC9, NEB, TNFRSF17, IQCB1, PTPRF, CRKL, RAD9A, DVL1, C8A, DDX39B, IL15RA, IL6, BAK1, UBE2M, PPARA, NCK1, IL23A, VAMP3, RAD50, KCNQ1, SPC25, PFDN6, IKBKB, RPS27A, ERBB3, COL4A4, CRLF2, SPSB1, RPGRIP1L, SNAP25, SKA2, TRAPPC2, ATP12A, POTEI, CUL1, UBE2E1, CEP89, HKDC1, DUSP8, ENPP1, SPTA1, CEP250, MYOD1, CNTRL, BMAL2, CHRAC1, WRN, PIK3CG, ATP1B2, RNF8, GNB4, NFATC1, TPM1, XRCC2, CYP7A1, GATA6, SFRP2, MYL9, STMN1, STAT6, MAVS, AKT1, CHEK1, ACTR3B, WWP2, KCNQ2, HDAC5, CDK2, ZAP70, IL27, CDK8, TUBB4A, TRAPPC9, BABAM1, ZWILCH, DUSP10, APOL1, SEC23A, HSP90AA1, EDN1, VTI1B, IL4R, RAD51B, BDNF, NEDD4L, TNFRSF14, BBC3, CCL5, SFRP5, AP1S3, IRF4, ABCA7, H4C16, CXCR4, MAPKAPK2, PLG, TMED9, DCTN1, TOPBP1, CDCA5, UBE2J1, SMAD2, GNB2, DYNC1I2, FBXO21, MFAP4, DYNLL1, GP5, NEK2, ANK2, CRTC1, PACSIN2, ARAF, CLASP2, ATP1B3, UBE2F, ITCH, CRY1, IL18, UBE2O, FCER1G, APP, DOK1, CFLAR, SPSB4, COPG1, BIRC3, YWHAB, ITGA8, CC2D2A, LRP8, HIRA, FZD3, KCNE1, AP1G1, BCL2, FXYD2, DUSP1, PCSK9, MAPK1, PAK6, DAPK3, NOD2, SSNA1, GPC3, NLRP1, CENPO, HACE1, CTNNB1, LEF1, MAPRE1, KCNJ4, WDR5B, POLN, SDC2, PPBP, ACTA2, B9D2, CDC16, CDK19, COL6A3, LDLRAP1, H2AC25, GPC5, STAT3, TRAF3, PRKCQ, DHH, COG3, CDH2, EPO, LIG4, MED13L, LGR4, MYOG, COG4, WDR90, DCK, UBE2A, HSPB1, HLA-DRB1, MAD2L1, FCHO1, ATM, THRA, GJA5, TNFRSF13B, TOP3A, NFYA, COL2A1, VEGFD, PPARG, HAUS8, KCNA4, ABCG8, FOSL1, VAMP2, MED7, PRKAR2A, PF4, B9D1, RPA4, MFAP3, ASF1A, MED18, BRMS1, IFI16, TBCE, MYH4, HK3, NFKB1, BRCC3, ITGAM, RMI2, NEDD1, GBF1, NTRK2, TNFRSF18, LIPC, ACTBL2, TRAPPC6A, PIK3CB, IL7R, PRKAA1, IFNGR2, MSR1, EXOSC3, ATR, PRKAG1, AGFG1, MAP2K1, PARP1, PGR, PHLPP1, LRRK2, KDM6A, FLT1, KCND3, MEN1, GATA1, CRCP, PCNA, GORASP1, UBLCP1, ANGPTL3, FOS, MUC1, NF1, STAMBP, H4C8, CACNB2, CNTF, SAP18, PEA15, CCND1, SOS1, FCGR2B, GNB1, ECPAS, RTL10, PER1, IL10RB, ABCB8, IL10RA, CCR3, UBE2U, UBE2I, COG7, PFDN4, ATP2A1, PPP1CA, SIRT3, WAPL, LGR6, FCGR3A, NCOA2, COG2, CNGA4, COPE, BSG, CENPM, SKA1, RAB3A, KCNE3, FCGR1A, IL2, MAFK, STX6, PLCG1, IRS2, STAMBPL1, TNF, OCRL, GPC2, CENPL, H2BC21, H4C13, GLUL, RORB, MED21, MYC, IL6R, HAUS4, RHOBTB2, BAX, HIF1A, SQSTM1, CEBPA, EXOC5, TBL1XR1, LYPLA1, PPP2R5A, FLNA, CHD5, FZD6, CCNT2, GP1BA, GP9, KMT2E, CSF2, REPS2, POLA1, CEP152, POLE3, UBE2G1, GNAT3, CSF2RA, SINHCAF, CXCR1, HAUS5, FBXL16, ISG15, TBP, SCN4B, KIT, CNKSR2, APAF1, NUDC, SEC24D, POLR2K, GATA2, NOD1, CEP78, ASAP2, UBE2B, VEGFA, ANGPT1, MYH8, CDC27, SNX18, DUSP5, STN1, RAD52, ACTA1, MAP3K1, CRP, LGR5, MAD1L1, SRC, MED16, XRCC3, DOCK3, JUND, POLR2B, XCL2, IRF6, ADAM22, GATAD2A, SGIP1, AGRN, ITGA5, NOTCH1, MYD88, BRMS1L, UBE2L6, NCK2, RXRB, NARS2, POLE, IL6ST, WSB2, CCP110, TAB2, TRAPPC2L, GAS1, EXOC6, CCL8, DOCK5, ACACB, TUBA1A, SPTBN1, H2BC26, CEBPG, GH2, KDELR3, OAS2, GNG7, WASL, CXCL12, DHX9, AFDN, TRAPPC3, RIF1, WNT9A, PIK3CD, CDC6, ATP2A2, TMEM216, NCOR2, CDK5RAP2, IRS1, GRAP2, PXN, STX12, AGTR1, HSPA4, UBE2Q2, PALB2, YWHAG, H2BC14, UBE2Q1, H4C11, MSH3, NCR1, GRB7, PAK3, GNB3, CENPF, CFHR3, NUP37, CHD3, DNM2, MYH10, SHH, VCL, F10, TRIP10, PLTP, H4C2, CSH1, CSH2, NDE1, MTA1, TXN, CEP63, ESR1, IRS4, PDS5A, MMP2, USP17L13, SMURF2, IL20RB, H4C5, CXCL5, RFC1, FOSB, LRP1, BCAN, PLN, CD34, IL13RA1, PPP1CB, TBK1, ITGB1, H4C3, IHH, CASP9, STAG1, HDAC2, CEP192, HNF4A, CDCA8, POTEJ, TBCB, TCF7L2, TXK, NR0B1, ACTN4, POTEE, RPA3, CEP57, ABCD4, BID, SCN10A, GOLGA2, MED6, BAMBI, PDGFRB, FGA, TGFB1, KSR2, SNAP91, USP17L11, APOE, NDEL1, MCL1, INHBB, AGER, RAB5C, XRCC1, COL1A1, MAPT, PNLIP, YWHAE, CD40LG, TNIP2, BRAF, COL7A1, CEP97, CNGA2, STAT5B, STAT4, STX5, USP17L21, PTK2, H2AX, EPN2, GTF2F1, PMS2, SEC13, DLL1, ELOB, SPTBN5, PRKAR2B, GTF2A1, BOC, DUSP9, GNG10, LMOD1, SUPV3L1, TMEM67, LCP2, MED1, AVP, H4C15, SUMO1, HK2, C4B, ZYX, GTPBP1, MAP2K2, HMGB1, FOXA2, IGF1R, PRMT1, PRDM16, AP2S1, PNPLA2, UBE2K, AXIN2, GFRA2, NFKB2, RAB5B, MAPK14, RHOA, VASP, MRE11, SUDS3, USP17L2, CENPT, CFD, MAF, ITGA11, TRAPPC6B, S100A12, H2BC1, IARS2, CCL25, PHF21A, SIRT2, ITGB7, MCFD2, BIRC5, FGFR4, CXCL14, NARS1, IBSP, YWHAQ, SEC22A, NRCAM, RHOJ, POLR2F, NRIP1, CRLF1, CEP131, IL2RA, MAP2K5, MED23, JAK1, H3-4, IFIH1, COP1, ADD1, CCL7, MATK, CEP43, SCARB2, CENPN, ZNF541, ASH1L, RXRG, CCR5, SMARCA4, DOCK2, EPOR, EXOC4, C2CD3, CALM2, TRADD, MYH1, CNGB1, HAUS1, ACVRL1, COL1A2, CALR, TPM3, SH3GL2, PDGFRA, SGO1, MYLIP, KAT6A, DNTTIP1, SCARB1, DCTN3, EPN1, NUP62, MYL6B, KIF4B, DES, EXOSC6, MIS12, ABCG5, ODF2, MSH6, EXOSC8, RARA, CSAD, UBE2Z, HINT1, DAB2, IL17A, RAD54L, SPC24, POLE4, FBXO40, PTPN11, FZD4, H2AC21, PSMF1, SEC22C, ZSWIM7, CYP1A2, EBI3, LRP5, SCN2B, TRAPPC5, LRPPRC, HDAC6, LDLR, ITGB3, SCN3A, DVL3, HSPA8, TLN1, RPA2, ITGB2, NFKBIB, MYL3, GTF3A, CXCL10, STX3, CCL23, BCL2L10, GDNF, RAD51, SMAD1, JAK3, KCNAB1, TUBG1, SPTB, P4HB, CDKN1A, RXRA, FN1, HGF, WDR5, SLC9A1, FEN1, SRA1, TPM4, MED15, NRAS, CHRM2, BCL2A1, RFC5, RAP1A, H4C12, CARM1, ABRAXAS1, MED17, RAB11FIP4, ARFGAP2, RBBP7, USP15, ZNF217, SCN7A, ITGA6, MEF2A, IL23R, CDK9, CDC42, PRDM1, IL12A, IRF1, HBD, SOCS1, OASL, SLC3A2, SERPING1, NT5C1A, FADD, HDAC10, PYCARD, ARID1A, RBL1, SPTBN4, TRAF6, SCN1A, ARF5, H2BC12, RBBP4, APOB, TUBA4A, SMAD5, MARS2, RAB1A, HDAC9, COG6, MPL, RAD1, FBF1, H2BC11, BMAL1, FOXO1, MORF4L1, SMARCD1, CCL1, UBE2D1, WDR38, SIN3B, F2, MBD3, PICALM, HDAC3, DCN, SUV39H1, CAV1, RGMA, ARPC3, H2BC5, FCGR2A, IL27RA, TBCD, MYH14, ELK1, SDC1, ITGB5, SGO2, POLR2D, MYH9, SEC23IP, STX1A, HBG1, CETN2, HAUS3, DYNC1H1, TGFA, FZD1, CTTN, CD22, USP17L15, TNIK, H4C1, BCL3, CALM1, NUP133, RNF125, SH3BP2, IL3, ATP1A2, NLRC5, COPA, FSCN1, H2AC14, TNFRSF1B, SCN8A, PKD1, SYT8, BMP4, TNFSF14, OSM, APOA2, PTGES3, EGF, KCNQ4, PSMD9, CAPG, SMARCC1, RAB11B, CD72, BCAR1, COPB1, PFDN1, ALMS1, SPTBN2, XCL1, AP2B1, AGO2, WDR83, SH3GL3, TRAPPC1, DUSP12, MYBPC3, THBD, NPM1, GADL1, MEF2D, PNLIPRP1, APOA4, PPP2CB, AP2A1, MMP9, FNBP1, PMS1, MED30, GRB2, NFASC, NDC80, NFYC, FBXL18, COL11A1, ANK1, MYL7, COPZ1, DAPK2, SDCCAG8, FBXO41, MDC1, USP18, SLC18A3, HCK, GP6, LARS1, ZBTB17, SH2B3, TGFBR1, SNW1, CENPS, CABIN1, PIK3R3, SDC3, PAK4, LSP1, JUN, CENPH, SEC24C, USP17L22, BMF, CCL22, UBE2V1, H4C6, PML, TAOK1, HUS1, GAK, TAB1, MED29, FZD8, CDC25C, RB1, PRKAR1B, VWF, MAP3K5, AP1M1, ZW10, PRKACB, SEC31A, FKBP8, CTNNA1, TNFRSF1A, STAT5A, TSC2, COL3A1, GNG4, HAUS2, POLR2A, CXCL2, MYH2, ERBB4, CTNND1, H2AC18, MLH3, CLTA, CEP41, CEL, CEP70, CR1, F5, NT5C3B, SEC16A, DYNC2LI1, NLK, PRNP, FNBP1L, FZD2, ETS1, KRAS, PIK3R1, BARD1, H2AZ1, PACSIN1, POLR2H, RANGAP1, TBX21, KSR1, ATG5, KDM4B, MED9, PTEN, ATP2A3, COL15A1, GH1, SCN1B, CCL3, COL5A2, ARTN, BET1, CLEC4E, ATP1B1, ANXA2, ITGB4, H2AJ, PLK4, SCN9A, CAV3, TMEM115, BTRC, ARPC2, USP17L19, HDAC4, STAT2, FGG, KIF2C, TRAF1, JUP, GAB2, CEP72, CASP10, CYP1A1, DVL2, INPPL1, SPI1, H2AZ2, CX3CL1, FYN, ARF4, PTPN2, NPHP1, DCTN4, UBE2S, HSPG2, DAPK1, NUP160, STX1B, KIF2A, CCL19, CLSPN, CDK4, CLIP1, PAXX, CLTB, CISH, STAT1, UBE2G2, ACTC1, TFF1, PFDN5, BIN1, DUSP6, GNG5, POLR2E, CENPQ, SEC24B, DUSP2, PTCH2, KAT5, KCNAB3, SAR1B, UBE2N, PPP2R1A, C7, IER3, AR, UNC5A, ATF4, TNFRSF8, DHX58, PLAT, CD79A, HDAC8, RILP, MTOR, HBA1, ARPC4, ID1, HPGDS, GATA3, COG8, FBXO15, F9, DIS3L, NR2F1, COL4A6, ERCC1, ATF2, CXCL6, SOCS4, BHMT2, NT5C, PSME3, CCL20, CEP290, BECN1, RHOU, RBPJ, RPA1, SYK, TFRC, KCNE2, WDR88, DOCK1, PLA2G4A, EPS15L1, EXOSC1, IL5RA, SHC1, HJV, CEP164, PDGFB, DAD1, CBL, EXOSC4, MED28, ITGA1, GMNN, RARS1, DAPP1, RBBP5, CFH, ARRB1, MTA2, LIPF, AGRP, UBE2E3, SMARCA2, CREM, DCTN5, IFNAR1, SKP1, CHUK, DCC, CD55, IL22, UBE2L3, TERF1, IL22RA2, SORBS1, HIP1R, FBXW11, CLTC, IL10, APOA1, FZD10, VAMP8, KLF2, TREX1, TFG, KCNJ2, RAD51AP1, CCL4, CCL18, DNM3, AVPR2, CDC37, POLR2I, FANCM, GNAO1, H2AC6, MYO1C, TNFRSF13C, IGF2, HDAC11, MED8, ZWINT, TAB3, JUNB, COL27A1, FBXO7, MARK3, POU4F1, PPARGC1A, TCTN1, H3C15, RAD21, INSR, CEP162, APOC3, EHMT2, UBE2D4, MLLT10, FZD7, ACTG1, STX7, TCTN2, ACTB, DNAJA3, MED26, XRCC6, BMP2, TCF4, CASP1, CCL14, ARFGAP3, ANAPC11, TBL1X, RCC2, H2AC7, COPG2, SH2B2, PPP1R15A, THBS1, CD3D, PPID, MYL12A, ABCG2, ITK, CD14, ATP1A1, GTF2E1, H2AC1, RAB5A, LEP, IL5, FBXO22, BIN2, GPC6, NINL, DUSP16, ITGB3BP, KDM4A, PPP2R5B, SPHK2, CDKN2A, RHOD, PDGFA, PTPN1, EP300, EP400, RELB, AP1S2, CENPP, KMT2D, KMT2A, UBFD1, PDPK1, POLR2J, DYNLL2, NCOA3, FBXW12, PPP2R5C, MED19, ACAN, XRCC5, MLLT1, CCNC, DYNC2H1, VBP1, YKT6, IFNG, UBE2C, PRKACG, CCL17, COPB2, CNTFR, SNX9, LMO4, CXCL16, MALT1, LPL, MYL12B, MYH7, FPR1, APOC1, CRK, E2F1, CXCL1, CENPC, ARF3, MLH1, CBFB, VCAN, RNF168, IGFBP3, GSK3B, CXCL3, ELN, MSH2, KDELR1, UBE2R2, PPP2R1B, TEC, FZD9, NHEJ1, YAP1, MED20, UBE2E2, UBA7, RMI1, SCLT1, EXOSC5, MFAP1, RAN, CDON, SH3GL1, CD4, CD46, CD3G, LUM, HBP1, SEC16B, CD59, USO1, PARS2, HDAC7, MPHOSPH6, B2M, KIAA0319, KCNAB2, USP17L12, TAX1BP1, RAF1, RFC4, SMARCC2, CTBP1, RASA1, PLCG2, SERPINH1, POU4F2, RANBP2, REV3L, POLR2L, CEBPB, RARS2, CFAP52, AP2M1, NBN, DUSP3, REPS1, OFD1, SMAD4, SMAD9, BIK, HIPK2, RACK1, HAUS7, IRF5, CKAP5, TUBB4B, DGUOK, DUSP4, PAX5, H2BC15, IL17RD, IRF2, CXCL13, THRB, EGFR, CDKN2B, SORBS3, ABCA2, SCN5A, GTF2B, FBXL8, PLK1, DCTN2, LTB, COL8A1, OAS3, FXYD1, SMARCB1, CSNK2A1, CPAP, ALB, CALM3, CENPE, NSL1, ADRA1B, YWHAZ, IARS1, USP17L20, GNGT2, PMAIP1, KAT8, EXOC8, PMF1, FKBP1A, CGN, NUP107, UCHL5, GNGT1, KCNH2, SOX4, DECR1, TYK2, ELOC, VAV1, RAC3, FZD5, PIAS4, COL4A5, CD47, SRGN, MARK4, TBCC, FBXL13, GNG2, PF4V1, KCNQ3, ITSN2, CHD4, LCK, PCM1, CTH, POLD1, SNCAIP, KIF2B, IFNGR1, SCN2A, ARNT, MADCAM1, BRIP1, UBA52, PBX2, RHOF, TYROBP, PSME1, TRAPPC4, EPS15, ACTG2, LRP6, UBE2D3, TRAPPC10, SLC2A8, HDAC1, CASP8, ALDH18A1, TBL1Y, SETD1B, MED13, KMT2C, MYL1, CREB1, SMC3, TGFB3, SYT9, BRCA1, CUL5, PNPLA3, UBE2V2, ALPL, EXOSC2, CD79B, DNA2, UBB, SPDL1, AURKA, F11, CD44, KHDRBS3, SMARCD3, RBBP8, RNF31, BAD, DYNC1LI2, GIPC1, CXCR2, USP17L18, YWHAH, COL4A3, BET1L, CREBBP, CEP76, STAG2, MYH13, PSME4, SPTAN1, RCOR1, CYP26C1, AKAP9, VDAC1, ADM, HRK, PPP1CC, OPTN, TFR2, CCL26, HIP1, TRAF2, KIF24, ASH2L, DOCK4, CCL28, ACTN2, TMED10, AP1M2, ADH1A, PTPRR, PPP2R5D, GNG8, CEP135, ERCC4, INPP5D, INS, AURKB, MAPK11, NAPA, CNKSR1, RAP1B, BNIP3, INCENP, SP1, TMED2, USP17L17, FBXO10, BUB1B, HFE, REL, NCOA6, IL11, HELZ2, AHCTF1, PIN1, ARHGEF7, NUP43, RAP2B, CSF1R, ERCC6L, ARPC5, NUF2, COL5A1, SMURF1, UBN1, ZFYVE16, USP17L5, NFATC3, IRF7, TGFBR2, PACSIN3, MUS81, TNFSF11, MED31, RELA, GP1BB, ITGB8, CDH1, MKS1, ARCN1, RFC3, LMAN1, MAPRE3, UNC5D, ADD2, MLLT3, CCL27, M6PR, RHOBTB1, DLL4, CD81, NSD2, WNT9B, POLR2G, KAT2A, MYOM1, PSME2, SFRP4, ADRB2, ITGB6, PHLPP2, NFKBIA, POTEF, COL5A3, RAB11A, CCL11, IRF3, G6PC1, CDK6, CCL24, SMC1A, TNFSF13B, HRAS, TNFRSF9, NCOA1, RAB3IP, CD2, SRPX2, KCNE5, ATP1A4, CLCF1, KCNA5, TRAF5, OAS1, FGB, NT5M, IL4, PROC, WNT3, RUNX3, BMPR1A, H2AC20, DSN1, TLR2, PIM1
